Paper: PMC8238499
Gene lists read by software from the paper's tables and supplementary files (Rummagene). Names were converted to human gene symbols, whatever the organism studied; row order is not kept.

Column: main.nxml--REAGENT_or_RESOURCE
Caption: CD3CD8CD4CD57CD56CD103Integrin 7CD49aCD43
Genes (159): C5AR2 NCAM1 KLRK1 TIMD4 IFNGR1 KIT CRLF2 CD209 CD200 TNFRSF9 SLAMF7 TIGIT CCR3 NGFR CCR2 CD36 CD55 FLT4 CR1 CD163 CD274 FUT4 CLEC9A ITGA2B IL7R CD96 TFRC TREM1 LAG3 ERBB2 CD81 ENTPD1 CCR7 FAS ITGB3 SIGLEC1 L1CAM LAIR1 CD164 ENPP3 CD44 TLR4 CD63 MCAM CXCR5 CD86 CCR4 CLEC4C LAMP1 CCR6 CD40LG CD99 CD5 IL4R CD69 TNFRSF14 PDCD1 TNFSF10 CD93 CD48 CD40 IL2RB KLRB1 MPL CD27 NCR3 FCGR1A CD47 SELPLG CDH1 CLEC10A CD28 CLEC1B CX3CR1 CD8A CD24 TNFSF4 PTGDR2 FASLG CD9 TNFRSF17 ABCG2 FLT3 MERTK CD226 ICOS ITGA1 HAVCR2 TNFRSF8 CR2 NRP1 ITGB1 SELL TNFRSF18 CD72 PTPRC CD14 CD80 FCRL4 ICAM1 IL3RA TNFRSF13C CD109 NCR1 KDR TNFRSF13B CD2 MRC1 GYPA SDC1 ANPEP CD19 CD22 CSF1R B3GAT1 CD52 CD68 THBD CCR10 CD46 FCRL5 THY1 TNFRSF4 CD207 CLEC12A PECAM1 SELE BTLA ABCB1 SELP ICAM2 CCR5 NECTIN2 ITGAE CD70 CXCR4 F3 CD244 CD83 NT5E VCAM1 CDH2 CDH5 CD4 SPN XCR1 PVR PDCD1LG2 CD34 CD177 MSR1 CTLA4 CXCR6 ITGB2 CEACAM8 CD59 IL6R CD7 VTCN1

Column: main.nxml--Specificity
Caption: CD3CD8CD4CD57CD56CD103Integrin 7CD49aCD43
Genes (7): SPN NCAM1 CD4 CD8A B3GAT1 ITGAE ITGA1

Column: mmc2.xlsx-Protein_Panel_enrichment_recall-protein
Caption: for each cell type in silico. The composition of each panel is shown in **Table S2**  Table S2. Panel enrichment, related to Figure 4
Genes (103): CLEC12A SLAMF7 PTGDR2 FCRL4 CD47 CD19 TNFRSF13B CD96 CR1 ABCB1 CD24 CD48 ENPP3 TNFSF4 CD68 CD2 NCR1 ITGB3 NGFR MPL ICAM2 CD22 ITGA2B CR2 NT5E CD244 CD93 SELP CX3CR1 KLRB1 CD99 IL3RA FAS MERTK KIT CD70 CD8A THY1 C5AR2 TIGIT CD72 ITGB1 CD274 LAIR1 IL2RB TNFRSF4 CLEC10A SIGLEC1 PDCD1LG2 CD226 CDH2 CCR4 TFRC FCGR1A IFNGR1 SELE LAG3 GYPA MRC1 CLEC4C CD81 SPN CCR6 ICOS CD55 CCR3 CD34 HAVCR2 CEACAM8 ITGAE NRP1 NCR3 FASLG PDCD1 PECAM1 CD14 BTLA KLRK1 ITGB2 TNFRSF9 ERBB2 PVR TNFRSF18 CD86 FCRL5 CD28 CD207 THBD CLEC1B CD27 ABCG2 ICAM1 LAMP1 CD109 IL6R ENTPD1 CD163 TREM1 IL7R ITGA1 B3GAT1 CD200 CCR5

Column: mmc1.xlsx-228_antibody_panel_3-protein
Caption: 2018. We therefore curated and optimized a panel of TotalSeqA reagents encompassing 228 antibodies (**Table S1**)  Table S1. Antibody information, related to Figure 3
Genes (150): CD28 TNFSF4 CLEC1B IL4R PDCD1LG2 CD68 LAMP1 CLEC4C GYPA TNFRSF9 FASLG CCR4 CEACAM8 CCR3 CD244 FCGR1A THY1 CLEC12A PECAM1 CD27 SIGLEC1 CD70 ERBB2 FUT4 CD99 TNFRSF4 SELP CR2 IL3RA CD274 ICOS ITGA2B FCRL5 SELE ICAM2 CD36 SPN CDH1 CD86 CD80 CX3CR1 THBD L1CAM CD200 B3GAT1 LILRA4 SLAMF7 CD48 MCAM TNFSF10 CCR5 CD24 CTLA4 HAVCR2 NCR1 CD83 TNFRSF13C KDR MSR1 CD19 NRP1 CLEC10A IL6R CD2 MPL CXCR5 FCRL4 KLRK1 NGFR TNFRSF8 ENPP3 F3 TIMD4 CD59 CDH5 TLR4 CD9 NCR3 CDH2 CCR6 C5AR2 LAG3 TIGIT KIT TREM1 CR1 CD63 PTGDR2 ITGAE TNFRSF17 TNFRSF18 ABCB1 IL2RB CD55 CD14 ITGB1 CD47 BTLA VCAM1 CD209 VTCN1 TNFRSF14 MERTK IL7R NECTIN2 CD40 CRLF2 CD52 KLRB1 CD8A CD46 IFNGR1 CD177 PDCD1 FLT3 CD81 CXCR4 CD164 CD109 PVR CCR10 CD22 ITGB3 CD34 MRC1 TFRC ANPEP CD96 CLEC9A ABCG2 ITGA1 TNFRSF13B FLT4 FAS ITGB2 CD69 NT5E CSF1R CCR2 CD226 ICAM1 CD93 CD207 CD163 CXCR6 LAIR1 CD40LG ENTPD1 XCR1 CD72

Column: mmc1.xlsx-228_antibody_panel_3-Ensembl_Gene_Id
Caption: 2018. We therefore curated and optimized a panel of TotalSeqA reagents encompassing 228 antibodies (**Table S1**)  Table S1. Antibody information, related to Figure 3
Genes (197): NECTIN2 CD81 MCAM ITGAM CD68 HAVCR2 CD93 CD46 CD83 SIGLEC1 VCAM1 PDCD1 CD70 L1CAM NCAM1 CD44 GYPA CD209 THY1 CD1A SIGLEC8 FAS CD200 CD38 TNFRSF17 CD8A PTGDR2 CCR3 KLRK1 PTPRC CCR6 ENPP3 CD59 NOTCH3 MPL LAMP1 ITGA4 CD274 IL6ST ITGB3 PDCD1LG2 ABCG2 TIGIT CD4 NCR3 CXCR6 CTLA4 CD2 CD47 CD19 TNFRSF4 ERBB2 ITGA2 CD27 FCGR1A CDH5 IL6R CD69 CEACAM1 ABCB1 ICOSLG CD48 THBD TFRC CLEC4C PROM1 ENG FUT4 LILRA4 ENTPD1 TNFRSF18 LAG3 FLT3 TNFRSF8 TLR4 VTCN1 KIR3DL1 CD96 CD14 TNFRSF14 OLR1 TREM1 CLEC12A CSF1R CDH2 NOTCH1 ITGB1 CRLF2 CCR4 PDGFRB KDR CD99 FCGR3A CLEC1B CD163 ICAM2 CD36 CLEC10A CLEC9A SLAMF7 LGALS9C SELE CDH1 SPN CD63 CD22 PECAM1 CD72 CD164 CD40LG CEACAM8 BTLA FCRL3 KIR2DL1 CD207 CR2 MRC1 KIR2DL3 CD177 CX3CR1 F3 PDPN CXCR4 CD244 NCR1 SIRPA TNFRSF9 B3GAT1 NGFR CD34 HLA-DRA CD40 FASLG CD3D CD86 IL4R ITGA2B KIT MSR1 IL3RA ITGB2 PROCR NT5E CCR10 CCR2 CD226 CD109 CD1D ITGA1 TNFSF4 DPP4 FCRL5 ITGAE IL7R CD79A CR1 CCR5 FOLR2 CD28 ICAM1 TNFRSF13C CD55 ITGAX TNFSF10 SDC1 NRP1 IL2RA CD24 CD80 MERTK C5AR2 CD9 FLT4 LAIR1 LY75 CCR9 XCR1 TEK CD52 PDGFRA TNFRSF13B PVR GP1BB FCRL4 CD79B SELP IL2RB CDH11 TIMD4 KLRB1 CXCR5 SLC3A2 IFNGR1 ANPEP CD3E MS4A1 CD1C
